Gene lists read by software from the paper's tables and supplementary files (Rummagene). Names were converted to human gene symbols, whatever the organism studied; row order is not kept.

Genes (9): CXCR6, DTX1, FYCO1, IFNAR2, IL10RB, NSF, NXPE3, OAS1, OAS3
Column: 41467_2021_26888_MOESM6_ESM.xlsx-Supplementary_Data_3-Unnamed_4; 41467_2021_26888_MOESM6_ESM.xlsx-Supplementary_Data_3-Unnamed_5
Caption: most prominent, we first assessed the overlap of COVID-19-risk variants with DICE eQTLs from 1**3**  Supplementary Data 3

Genes (20): ARNT, BCL10, CEBPB, EBF1, ELF1, FOXA1, GATA3, GSC, HDX, MYB, NFKB1, NR2F2, PAX5, PEBP1, PRDM1, SIX5, STAT1, TCF12, ZIC3, ZNF143
Column: 41467_2021_26888_MOESM10_ESM.xlsx-Supplementary_Data_7-Unnamed_6
Caption: < 0.001, and ***P < 0.00001. The boxplots show the 25th percentile, median, and **7**  Supplementary Data 7

Genes (9): ACBD4, ARL17A, CCR9, CXCR6, DONSON, IFNAR2, IL10RB, LRRC37A2, OAS1
Column: 41467_2021_26888_MOESM7_ESM.xlsx-Supplementary_Data_4-Unnamed_3; 41467_2021_26888_MOESM7_ESM.xlsx-Supplementary_Data_4-Unnamed_4
Caption: approach can lead to false associations9. Therefore, we utilized two complementary statistical frameworks, colocalization analysis1**4**  Supplementary Data 4

Genes (6): CCR9, CXCR6, IFNAR2, IL10RB, LRRC37A2, OAS1
Column: 41467_2021_26888_MOESM8_ESM.xlsx-Supplementary_Data_5-Unnamed_3; 41467_2021_26888_MOESM8_ESM.xlsx-Supplementary_Data_5-Unnamed_4
Caption: approach can lead to false associations9. Therefore, we utilized two complementary statistical frameworks, colocalization analysis14,1**5**  Supplementary Data 5

Paper: PMC8604964
